Paper: PMC9474892
Gene lists read by software from the paper's tables and supplementary files (Rummagene). Names were converted to human gene symbols, whatever the organism studied; row order is not kept.

Column: ERJ-02263-2021.Table_S1.xlsx-Supp_table_1A-Supplemental_Table_1A_Differentially_expressed_genes_in_the_Discovery_Microarray_cohort
Genes (241): SLC16A10, GBP5, LHFPL2, DSC2, CLEC1B, ZNF831, CD5, MAP4K1, TCN1, VNN1, CD27, GNLY, TLCD4, SCGB3A1, CACNA2D3, TSEN54, RASGRP1, KCNJ2, TNFSF10, LRATD2, HPSE, ITGA2B, C4BPA, FLVCR2, IFI44L, CCR7, FCMR, VPREB3, SIRPG, FCRLA, SOCS3, DYSF, HCAR2, NT5E, P2RY14, CAMP, SLC6A12, CEACAM6, LRRN3, TXK, TC2N, SMARCD3, LRG1, CD274, XK, LPCAT2, ETS1, SORT1, SIAH2, ABCB1, GBP1, ZNF438, LTF, RHD, MAPK14, GPR84, IFI27, MMP8, IRAK3, LEF1, CD28, H3C4, ASPHD2, CALHM6, BATF2, ARG1, GPR68, GBP4, CREG1, ANXA3, ISG15, SERPING1, ETV7, GZMK, KLRB1, S100A12, P2RY10, IFI35, ZNF540, FRMD3, SPIB, FCER2, GK, SKAP1, ALPL, CEACAM1, KLF12, DEFA3, C1QB, SLC22A4, ACACB, DEFA4, ADM, OSM, H2AC18, APOL6, IFITM3, EBF1, SAMD14, IGF2BP3, ZNF256, MPO, SLC2A14, RETN, FLNB, SLAMF8, TSPAN9, PLSCR1, JAK2, INSL3, CD6, PARP9, GALNT14, CLEC5A, PHTF1, PIK3IP1, PDCD1LG2, H4C8, TMT1B, TIFA, IL7R, CD177, NMT2, CD19, SAMD9L, SLC26A8, BPI, PGLYRP1, LAP3, DUSP3, CRISPLD2, KREMEN1, HRK, H2AC21, TDRD9, CARMIL2, FAM20A, TIMM10, MYL9, DTX3L, BLK, PSTPIP2, DHRS9, LCN2, PSG9, FCGR1A, PTGDR2, IFIT3, TREML1, EIF1AY, ADCY3, NOD2, LMNB1, ZNF827, CXCL10, NELL2, ANKRD22, EPHA4, CEACAM8, EEIG1, IFI44, CXCR5, CCDC102A, IL18R1, CD79B, ABLIM3, NCR3, SOCS1, EPSTI1, CD3E, NSG1, AIM2, PRSS33, HP, GBP6, STRBP, TMEM144, SPOCK2, LIMK2, SELP, RSAD2, MMP9, KCNJ15, TLR5, OSBPL10, SCO2, CRIP2, CLEC4D, OLIG2, AQP10, CMTM5, TRIM22, WARS1, GYG1, SIPA1L2, VAMP5, MFGE8, KLHDC8B, SLAMF1, OLR1, CACNA1E, H2BC21, TLR2, KLHL3, ZDHHC19, CD160, GYPB, GADD45G, TCN2, CXCR3, C2, H2AC20, ID3, TMEM158, CD96, RAB20, ZMYND15, PPP1R13B, SPNS3, CD40LG, NLRC4, TNFRSF25, LILRA5, ITGB3, IL27, MCTP2, LIN7A, CASP5, OLFM4, RTP4, CA4, AXIN2, MMRN1, CNTNAP2, PVRIG, RAP1GAP, SLPI, SIGLEC5, FBXO6, LY96, C1QC

Column: ERJ-02263-2021.Table_S1.xlsx-Supp_table_1A-Unnamed_3
Genes (21): RSAD2, C1QB, RTP4, BATF2, FCGR1A, IFITM3, ISG15, GBP5, TIMM10, RUNDC3A, CASP5, IFI44L, IFIT3, TMEM144, GBP1, EPSTI1, ANKRD22, GBP6, C1QC, IFI27, IFI44

Column: ERJ-02263-2021.Table_S1.xlsx-Supp_table_1A-Unnamed_6
Genes (63): MYL9, MMP8, BPI, MMP9, CEACAM6, TRIM58, PTGDR2, PRSS33, TLCD4, CD177, LTF, RAP1GAP, GZMK, GYPB, ITGA2B, SLC6A8, ITGB3, CD274, MMRN1, HP, CACNA1E, ARG1, GMPR, OSBPL10, ALAS2, CEACAM8, BATF2, ZDHHC19, NFIX, TMOD1, ANXA3, TREML1, KREMEN1, TOX, SIAH2, SELP, BLK, ANKRD22, PGLYRP1, SAMD14, CA1, GPR84, DEFA3, PLEK2, XK, OSBP2, FCGR1A, CMTM5, RAB3IL1, GPR68, LCN2, CACNA2D3, LRRN3, SELENBP1, VNN1, LRATD2, GFUS, TMCC2, KLHL3, RHD, DEFA4, SLC4A1, CD160

Column: ERJ-02263-2021.Table_S1.xlsx-Supp_table_1B-Supplemental_Table_1B_Random_Forest_gene_classification
Genes (499): B4GALT3, DDX50, DYRK3, PRSS23, ALAS2, ABCB1, EP400, HBD, IL2RB, ARL4C, NOC3L, POLR3B, GPC6, PBX1, TOX, TMOD1, TTC4, CDC23, PPME1, SHKBP1, DAP, NFE2, TBC1D10C, RAB3IL1, D2HGDH, NAPA, DRC2, PCSK6, ZNF573, PDCL3, TYSND1, TNFRSF25, ZC3HC1, LDHB, ALDH18A1, LANCL1, TFDP1, ELOF1, TSEN54, STAT4, RNF11, PRDX2, LONP1, THOC1, NDUFV1, ATM, ABCF3, VTI1B, JAZF1, GPR18, RNF187, RNF123, PRPS1, H2AC25, WDR75, WDR45, EXOSC10, TPM1, FBXO21, DYSF, RAB24, DBP, BBS2, ELOVL7, MRPL9, EIF4E3, EIF4B, TMEM156, SAMD14, CD96, MAF1, GP9, CD160, TMEM209, SLC7A6, WBP2, LETMD1, PRRC1, CLEC2D, UBAP1, RASGRP1, GFUS, NOL11, RPL18, KIF1B, TARBP1, SDAD1, RPUSD4, KLF1, CYP2R1, GPR84, XPO7, DKC1, GLOD4, MXI1, ZNF185, DDX46, EIF2AK1, RFTN1, SORT1, ROM1, NCALD, RPS6KB1, FURIN, ITPA, SHARPIN, TOP2B, CTDSPL, FARS2, THUMPD2, MKNK2, FIS1, MICAL2, HEATR5B, PDXP, ZNF17, ATG9A, EXOSC2, TFE3, SKAP1, CCNDBP1, TIMCC, KCNJ15, CD247, PDHB, PINK1, AP2A1, SMARCAD1, TFPI, PPBP, RRP1B, PRKCH, SMAD3, ZDHHC14, KLHL3, PFKFB3, CENPB, ELP3, ERCC5, HNRNPA0, TNS1, TMEM181, EIF4A2, LHFPL2, YOD1, MTX3, CREG1, SH2D1A, HCN4, H2BC12, LRIG1, ZER1, CREB5, TREML1, PPP1R16B, RPAIN, SUCNR1, HOMER2, EPN1, ST7, PFKFB4, ABCF2, TLR5, PAFAH2, ADIPOR1, SLC22A4, REV1, KLF12, ROGDI, BRSK1, FLVCR2, AQP9, DCTD, RRM1, NMT2, CMTM5, RNF10, ZBTB44, SLC38A1, CD5, ADM, NAT10, CARHSP1, CROT, PARP1, SLAMF1, NFIX, SLC38A5, HDGF, ZNF256, RAD23A, SOD2, CD47, CLNS1A, TMCC2, GATA3, FOXO3, ITPR3, PHB1, ALKBH3, RAB40B, NOLC1, SP4, OSM, BCL2L1, PIBF1, BRD4, BLVRB, GGA2, RPL15, CA4, GPD1L, FNBP4, RABGGTB, CBLB, MYL9, MPP1, RIOK3, WDR54, IL7R, DPM2, DTX3, ZFP90, GARRE1, H2AC20, RAB32, TFB2M, AKR1B1, NFX1, HIRIP3, GYG1, DDX10, TMEM203, PPP2R5B, SELP, PARP15, ZNF831, TMEM42, SH3YL1, SFI1, DDX18, SPOCK2, TRIM58, EIF1, TTC31, HPS1, UBE2F, ANGEL2, NKTR, CD14, PRDX5, POLR1C, PRMT6, POLR1F, ZNF827, ZFAND3, RHD, EVL, CTSA, RAB20, NEO1, GADD45A, RHCE, GBGT1, CARD11, SLAMF6, RBM17, CCS, ITGA2B, SNX3, CTSB, TC2N, GABARAPL2, PCBP2, P2RY10, NSMCE4A, MAT2A, ITK, LLGL1, ISCU, KBTBD8, PSME4, TMEM63B, RNGTT, GDE1, RAB2B, PPM1A, GPATCH4, GPR137, GSPT2, SIAH2, MMRN1, PLEKHA1, AVPR2, SLC4A1, GMPR, PLEK2, ZDHHC8, PNPLA2, RP9, ACTL6A, SPIN4, ITGB5, CD7, SEH1L, RALA, EPB42, HPSE, EOMES, ESAM, SELENBP1, AP2M1, METAP1, TMC3, SH3BGRL2, CDC14A, PPP3CC, GPR146, MRFAP1L1, TIMP2, CA5B, NUCB1, TBC1D22B, ZNF22, PKD1, TTC27, CYB5R3, ZNF532, PVRIG, WDR74, GATA1, IL1B, TRAPPC5, FAM117A, HMBS, CCND2, SAE1, PPP1R13B, CSTF3, ILF2, RTN2, DNAAF10, RTTN, CCDC14, AMFR, XK, YPEL3, NR2C1, GFOD2, AGK, PHB2, FBXO31, CXXC5, ELP2, STK39, UBAC1, ZNF512, UCKL1, SAAL1, FAH, ENDOD1, ZMYM4, PSTPIP2, NUP107, DUSP3, SNX25, ENOSF1, ACTR5, GIMAP5, CDIPT, ARHGEF12, MRPS30, STXBP2, EXOSC7, RAN, YIPF6, SPTB, SUPT16H, POMGNT1, PTGS1, E4F1, TGFB1I1, RPUSD2, SRXN1, SBNO2, GTPBP8, BMI1, IMP3, NPL, ZNF548, SESN3, SLC7A5, UPF3A, EHBP1, POLE3, MYBPC3, TIFA, HAGH, GYPE, ANKRD9, CDR2, ZNF260, PROS1, GLUL, GPS2, NUP160, WNK1, SLC6A8, PRKCQ, LPIN1, THOP1, PGD, GK, AP4B1, UBE2M, PELP1, TSPAN9, EIF1B, MIS12, LRRC14, NOD2, CLDND1, MTRF1L, STOM, CCDC102A, FBL, XPO4, ECHDC2, SRPRB, GTPBP4, AP3M2, MCCC1, TLN1, NLRC4, ZNF558, CHPT1, CD2, MRPS9, NRGN, PRMT7, SPARC, CALM1, DNAJA4, RRP15, SRRD, METAP2, PCID2, MAP4K1, OGT, ZNF529, TNIP1, CALCOCO2, FAF1, DOCK10, POLR2H, NIF3L1, CACNA2D3, OCIAD2, USP14, RSAD1, CTNNAL1, LCMT2, CD274, DNMT1, ROPN1L, POLG2, NSUN2, PYHIN1, TTC19, YIPF1, RPL35, CASC3, BIN1, STK11, TSPAN3, ETS1, UPRT, PIK3IP1, SEPHS1, ABCC4, LIME1, CD6, METTL3, TRIB2, ATIC, TPP2, ST6GALNAC4, ZNF589, CELSR3, ENDOG, EPRS1, SH3GLB1, PFAS, CD28, LSM10, NUP133, GRINA, SLC25A37, SHMT2
